Paper: PMC10142198
Gene lists read by software from the paper's tables and supplementary files (Rummagene). Names were converted to human gene symbols, whatever the organism studied; row order is not kept.

Column: 13072_2023_490_MOESM3_ESM.xlsx-phUMRs-Symbol
Caption: Additional file 3. Table S2: The genomic context of phUMRs and fhUMRs
Genes (1462): ABCA5, ABCC10, ABCC8, ABCG2, ABHD10, ABHD18, ABHD3, ABHD5, ABHD8, ABLIM2, ABRA, ABRACL, ABTB1, ACAA2, ACACB, ACADL, ACBD5, ACCS, ACER2, ACKR2, ACOT12, ACOT2, ACSL6, ACSS3, ACTA2, ACTG1, ADA, ADAM11, ADAM19, ADAMTS5, ADAMTS7, ADCK2, ADCY1, ADCY4, ADCY8, ADGRA2, ADGRV1, ADM, ADRA1A, ADRM1, AFAP1L1, AFF1, AFG3L2, AGBL4, AGO2, AGTR1, AHCY, AHR, AJUBA, AK3, AK4, AK5, AK8, AKAP1, AKAP12, AKAP7, ALDH5A1, ALX4, AMIGO1, AMIGO2, AMIGO3, AMN, ANKDD1A, ANKRD34A, ANKRD9, ANKS1A, ANO8, ANXA2R, ANXA4, ANXA5, AP3B1, AP5B1, APH1B, APLP1, AQP11, ARAP2, ARC, ARHGAP12, ARHGAP22, ARHGAP39, ARHGEF28, ARHGEF3, ARHGEF7, ARL4A, ARPC1B, ARPIN-AP3S2, ARSJ, ASAH2, ASCL5, ASS1, ASTN2, ATG9B, ATOH1, ATP10A, ATP11A, ATP1A1, ATP5MC2, ATP8A2, ATP8B1, ATP8B3, ATP9A, AVPI1, AXIN2, AZIN2, B3GALNT1, B3GNT2, B3GNT4, B4GALT3, BAG2, BAG5, BARD1, BARHL1, BARHL2, BCL11B, BCL2, BCL2L11, BCL6, BCR, BDH1, BEND4, BFSP1, BHLHE40, BICD1, BIN1, BMAL1, BMF, BMP3, BMP4, BMP7, BMPR2, BNC2, BOC, BORCS6, BRCA1, BRI3BP, BRINP1, BSPRY, BSX, BTBD8, C11orf58, C11orf87, C15orf40, C15orf61, C19orf44, C1QL2, C1orf216, C21orf58, C2CD4A, C2orf76, C3orf70, C6orf141, C7orf33, C8orf34, C8orf88, CA12, CA8, CABLES1, CACNB2, CACNB4, CACUL1, CAD, CADPS, CAMK2N2, CAMKK2, CAMKV, CAPG, CARD19, CARMIL1, CARMIL3, CASP2, CAST, CATSPERG, CAVIN1, CBS, CBX7, CBY3, CCDC112, CCDC13, CCDC163, CCDC184, CCDC54, CCDC61, CCDC62, CCDC74A, CCDC74B, CCKBR, CCM2L, CCN1, CCNA1, CCND2, CCSAP, CCT6A, CD109, CD2AP, CD58, CD59, CD8A, CD9, CDC14B, CDC25B, CDCA7, CDCA7L, CDH3, CDH7, CDH8, CDHR2, CDK2AP2, CDK5R2, CDR2, CDS1, CDT1, CDX2, CELF4, CENPB, CENPV, CEP112, CEP170B, CEP41, CEP70, CERKL, CERS2, CFAP276, CFAP69, CFAP77, CFAP90, CFAP91, CFAP92, CFLAR, CH25H, CHAC1, CHCHD10, CHD9, CHKA, CHMP6, CHN2, CHRD, CHRM1, CHRM3, CHST14, CHST2, CIMAP3, CLDN1, CLDN11, CLEC2L, CLIC5, CLTCL1, CLU, CLUH, CMC2, CNGA3, CNIH3, CNNM1, CNNM2, CNPY1, CNTLN, COBL, COBLL1, COCH, COL12A1, COL13A1, COL19A1, COL24A1, COL9A1, COL9A2, COL9A3, COMTD1, CORIN, CORO6, COXFA4L2, CPD, CPEB2, CPLX1, CPNE2, CPNE5, CPNE6, CPNE7, CPNE8, CPNE9, CPT1C, CRABP2, CRACDL, CREB3L4, CREB5, CREG1, CRIPTO, CRMP1, CRYBA2, CRYBG1, CRYL1, CSNK1E, CSRP2, CTBP2, CTDSP1, CTDSPL, CTNNB1, CTSA, CTSC, CTTN, CXADR, CXCL16, CXCL2, CXCR4, CYB5A, CYFIP1, CYP26A1, CYP26B1, CYP51A1, DACT1, DCAF4, DDAH1, DDB2, DDIT4L, DDX17, DDX6, DENND2B, DENND2C, DESI2, DFFB, DGCR6, DGKD, DGKE, DGKZ, DHDDS, DHH, DHRS3, DISC1, DLC1, DLG1, DMRT1, DMRT3, DMRTA2, DNAH11, DNAJB1, DNAJB2, DNAJB6, DNAJC4, DNAJC5, DOCK9, DOK5, DOLPP1, DPM2, DPP4, DPY19L3, DPYSL4, DPYSL5, DRAM1, DRD1, DRGX, DSC2, DSG2, DSP, DST, DTNBP1, DUSP14, DUSP23, DUSP4, DUSP5, DUSP6, DYNC1I1, DYNC2H1, DYNLRB1, E4F1, EBAG9, EEF1A2, EEF1AKMT1, EEF1AKMT2, EEF2KMT, EFCAB13, EFEMP1, EFHC1, EFHD1, EFNA1, EFNA5, EFNB2, EGLN3, EGR2, EGR4, EHD4, EIF1B, EIF4E3, ELMOD1, ELOVL3, ELOVL7, EML5, EMP2, EN2, ENC1, ENDOD1, ENOSF1, ENTREP1, EOMES, EPAS1, EPHA5, EPHA6, EPHA7, EPHB6, EPSTI1, ERBB3, ERICH5, ERN1, ESAM, ESCO1, ESRP2, ESRRB, ESYT1, ESYT3, ETHE1, ETV2, ETV7, EVA1C, EYA2, F2R, F3, FABP3, FAM131C, FAM163A, FAM167A, FAM169A, FAM184B, FAM20A, FAM220A, FAM221A, FAM222A, FAM228B, FAM86B1, FAM86B2, FARP1, FAT4, FBXO22, FBXO32, FBXO4, FBXO43, FCHO2, FEZF1, FGF20, FGFRL1, FHL3, FIBCD1, FIMP1, FKBP11, FKBP9, FLI1, FLNB, FMN1, FOXC1, FOXE1, FOXG1, FOXK2, FOXO1, FOXO3, FOXP1, FOXP2, FOXP4, FOXQ1, FRAS1, FRAT1, FREM2, FST, FSTL1, FTH1, FUCA2, FUT1, FUT4, FUT9, FZD2, FZD7, FZD8, FZR1, GABARAPL1, GABRA1, GABRA2, GABRB1, GABRB2, GABRD, GAD1, GALM, GALNT10, GALNT16, GALNT4, GALT, GATA5, GATAD2A, GCA, GCC2, GCFC2, GCHFR, GDPD5, GFER, GFI1, GFOD1, GFPT2, GFRA1, GFY, GJA1, GJB2, GJB6, GJD2, GLB1L3, GLI3, GLIPR2, GLIS3, GLTPD2, GLUL, GMDS, GMPPA, GNA14, GNAI2, GNAL, GNG7, GNPDA1, GNPNAT1, GPAT3, GPC5, GPR148, GPR149, GPR150, GPR161, GPR19, GPR3, GPR37, GPX6, GRB10, GREB1L, GRIN2B, GRIN2C, GRM3, GRM8, GRN, GRP, GRPEL2, GSAP, GSC2, GSTA4, GSTP1, GSX2, GUCY1B1, H1-3, H2BC13, H3C11, H3C7, H3C8, H4C8, HACL2, HAGHL, HAND1, HAPLN1, HCK, HCN4, HDAC10, HDAC4, HDAC9, HDDC3, HEBP2, HERC5, HES1, HES5, HEY2, HGSNAT, HK1, HK2, HLA-DRB5, HLF, HMGA2, HMGCL, HMGCLL1, HMX1, HNF1B, HNRNPH1, HOXD1, HPCAL1, HPCAL4, HPS3, HRC, HRH2, HRK, HS3ST1, HS3ST2, HS3ST5, HSD17B7, HSF4, HSP90AB1, HSPA2, HSPA4L, HSPB1, HUNK, HYLS1, IAH1, ICE2, ID3, IER5, IGDCC4, IGF2BP2, IGFBP2, IGSF21, IGSF3, IGSF9, IL12A, IL13, IL15, IL17RB, IL17RD, IMPA2, IMPACT, INSIG1, INSM1, INTS6, IQCC, IQGAP1, IQGAP2, IRAK4, IRF4, IRF5, IRX1, IRX4, ITGA11, ITGA2B, ITGA4, ITGA6, ITGA8, ITPR2, ITPRIPL2, JAG1, JAG2, JARID2, JMJD7, JMJD8, JPH1, JPH3, JUP, KANK1, KAT2B, KATNA1, KATNAL2, KBTBD11, KCNA1, KCNA6, KCNC3, KCNC4, KCNH7, KCNJ3, KCNJ6, KCNK1, KCNK10, KCNK12, KCNK2, KCNK3, KCNK5, KCNMA1, KCNMB3, KCNN2, KCNS3, KCTD1, KCTD11, KCTD12, KCTD15, KCTD20, KCTD21, KCTD9, KHDC1, KHDRBS3, KIF18B, KIF26A, KIF26B, KIF27, KIF6, KIRREL3, KIT, KL, KLC2, KLF4, KLF5, KLF9, KLHL14, KLHL31, KLLN, KMT5A, KRT81, LAMB1, LAMP5, LARP1B, LATS2, LAYN, LDHA, LEF1, LEKR1, LENG9, LGALSL, LGR5, LHX1, LHX2, LHX5, LHX9, LIMCH1, LIMD1, LIMD2, LIMS1, LIN28B, LIPT2, LITAF, LMNB1, LMO7, LNX2, LOX, LOXL2, LOXL3, LPCAT3, LPP, LRAT, LRCH3, LRG1, LRIG3, LRP10, LRPAP1, LRR1, LRRC26, LRRC3B, LRRC7, LRRC8C, LRRC9, LRTM2, LTBP1, LURAP1, LYN, LYPD1, LYPLA1, LYPLAL1, LYSMD4, LZTS2, LZTS3, MAFF, MAGI1, MAN1A1, MAN2A1, MANBA, MAP1LC3A, MAP2K3, MAP3K1, MAP3K10, MAP3K14, MAP3K20, MAP3K8, MAP3K9, MAP6D1, MAP7, MAPK1, MAPK9, MARCHF3, MARCHF9, MARVELD1, MBP, MCFD2, MCOLN2, MCTP2, MCUB, MDK, MECOM, MEGF8, MEOX2, MERTK, MET, MEX3B, MFSD1, MGA, MGARP, MGST2, MICAL2, MIEF2, MIMS2, MINAR1, MIS18BP1, MISP3, MKI67, MKRN2, MLLT10, MLLT3, MLXIPL, MMD2, MMP15, MN1, MNMIP1, MNT, MOCOS, MOGAT1, MORN3, MPV17L, MRC2, MRI1, MRPS5, MSH6, MSI1, MSI2, MSX1, MT1A, MT3, MTA2, MTCL1, MTERF4, MTFP1, MTHFD1, MTIF3, MTSS1, MTURN, MTUS1, MYBL2, MYCBPAP, MYH9, MYL12A, MYO15B, MYO5A, MYOD1, MYOZ3, MYRIP, NAA15, NAA38, NAA40, NAAA, NAB1, NABP1, NADSYN1, NBEAL2, NCAM2, NCKAP5, NDNF, NDRG1, NDRG3, NDRG4, NDUFS3, NEBL, NECTIN2, NEIL1, NEK3, NELL1, NEMP2, NES, NEUROG2, NEUROG3, NFIL3, NFIX, NFKBID, NIBAN1, NID1, NID2, NINJ1, NIPA1, NIPAL2, NIPAL3, NIPSNAP3A, NIPSNAP3B, NKD1, NKPD1, NKX2-2, NKX2-5, NME3, NMRK1, NMU, NPAS2, NPC2, NPNT, NPY2R, NQO2, NR1H2, NR2E1, NR3C2, NRN1, NRROS, NTAN1, NTF3, NTN1, NTRK2, NUAK1, NUDT16, NUDT17, NUDT2, NUDT3, NUDT8, ODAD1, ODC1, OGDHL, OLA1, OLFM2, OLFML2B, ONECUT1, ONECUT3, OPTN, OR4D9, ORAI3, ORC2, ORMDL3, OSBPL1A, OSBPL9, OSMR, OSR2, OTULINL, OTX1, OVOL1, OXGR1, P2RY1, P3H4, PACS2, PADI2, PAK1, PAM, PAM16, PANX2, PAPLN, PAPSS1, PAQR4, PAQR8, PAQR9, PARP12, PARP14, PARVA, PATJ, PAX3, PAX5, PAX6, PBX3, PCDHAC2, PCGF5, PCSK1, PCSK2, PDE4A, PDE6D, PDE8A, PDE8B, PDGFA, PDGFD, PDGFRL, PDK4, PDLIM7, PDZRN3, PEBP1, PELO, PERP, PET117, PEX11B, PFKFB3, PFKFB4, PGAM1, PGBD5, PGBDF, PGLS, PGM2, PGP, PHAF1, PHF11, PHLDA3, PHYH, PIGF, PIK3C2A, PIM3, PINK1, PIP4K2C, PIP5K1B, PITX3, PKDCC, PKIB, PLA2G12A, PLAAT3, PLAAT5, PLAC8, PLAUR, PLCD1, PLCXD3, PLD1, PLD5, PLEC, PLEKHD1, PLIN2, PLIN3, PLLP, PLPP6, PLSCR4, PLTP, PLXDC2, PMP22, PMVK, PNOC, PODN, PODXL, POGLUT3, POLD2, POLE3, POLG, POLR2B, POU2AF3, PPARGC1B, PPFIBP1, PPIA, PPIAL4D, PPIC, PPM1J, PPM1L, PPM1M, PPP1CC, PPP1R2, PPP1R3D, PRDM10, PRDM8, PRELID2, PRELID3A, PREX1, PRIMA1, PRKG1, PROCA1, PROM1, PRR15, PRRX1, PRSS16, PRSS23, PRTG, PRUNE1, PRXL2A, PSD, PSD3, PSMB10, PSMG1, PTCH1, PTGER2, PTGER4, PTGES3, PTGR1, PTMA, PTPN14, PTPN18, PTPN5, PTPRA, PTPRG, PTPRT, PTPRU, PTX3, PXDN, PXYLP1, PYGL, PYGO1, PYROXD1, QDPR, QPCT, RAB11FIP3, RAB11FIP5, RAB12, RAB28, RAB33B, RAB39A, RABEP2, RABGAP1L, RAC1, RADIL, RAET1G, RAET1L, RAN, RAP1GAP, RARG, RASAL1, RASGRP2, RASL11A, RASL11B, RBKS, RBM20, RBM24, RBM47, RBMS1, RBX1, RDH13, REL, RELL2, REPIN1, RET, RETREG1, REX1BD, RFTN1, RFX4, RFX6, RGMA, RGS20, RHOQ, RHPN2, RILPL1, RIN3, RIOX2, RIPK1, RIPOR2, RMDN1, RMDN3, RNASE4, RNASET2, RNF125, RNF149, RNF175, RNF207, RNLS, RORB, RPL10A, RPL36, RPP25, RPRML, RREB1, RRM2, RSPH3, RTBDN, RTN1, RUSC2, RWDD3, RXRA, S100A10, S1PR1, S1PR3, SALL3, SALL4, SAMD10, SAP25, SAXO5, SBF2, SCIN, SCN3B, SCN9A, SCRN1, SCUBE1, SDCBP, SDHAF1, SEL1L3, SELENOM, SELENOV, SEMA4D, SEMA6A, SEPHS1, SEPTIN11, SERF2, SERHL2, SERINC5, SESN1, SETD9, SETDB2, SFMBT1, SFMBT2, SFN, SFRP1, SFRP2, SFRP4, SGIP1, SGMS2, SGPP2, SH2B3, SH3BP2, SH3BP4, SH3RF1, SH3YL1, SHISA3, SHISA9, SHROOM1, SHTN1, SIAH3, SIDT1, SIPA1, SIRAL2, SIX2, SIX3, SKAP2, SKIDA1, SLC11A2, SLC12A1, SLC12A4, SLC12A5, SLC16A1, SLC16A10, SLC16A11, SLC16A13, SLC16A6, SLC17A5, SLC1A4, SLC22A15, SLC22A23, SLC22A3, SLC24A2, SLC24A5, SLC25A19, SLC25A24, SLC25A28, SLC25A51, SLC26A4, SLC27A1, SLC27A3, SLC27A4, SLC2A11, SLC2A6, SLC32A1, SLC35D3, SLC35F2, SLC35F4, SLC35G6, SLC36A4, SLC37A4, SLC38A1, SLC38A10, SLC38A2, SLC39A8, SLC40A1, SLC4A11, SLC5A2, SLC6A20, SLC6A5, SLC7A14, SLCO4A1, SLCO5A1, SLMAP, SMARCA2, SMCO4, SMG1, SMIM15, SMIM20, SMKR1, SMOC2, SMPD2, SMYD2, SNN, SNX10, SNX18, SOCS1, SORCS2, SORCS3, SORD, SORL1, SOX1, SOX18, SOX9, SPA17, SPAG4, SPAG9, SPATA22, SPATA32, SPIN1, SPMIP5, SPOCK3, SPON1, SPRY4, SQOR, SRCIN1, SRPK1, SRSF5, SSBP2, SSBP4, SSH1, SSTR1, ST6GAL2, ST8SIA2, ST8SIA4, ST8SIA5, STAC, STAC2, STAP2, STAU2, STBD1, STC2, STK32B, STOM, STRADB, STX16, STXBP6, STYX, SWAP70, SYBU, SYCE1L, SYDE2, SYPL1, SYT1, SYT13, SYT15, SYT6, SYT7, SYT9, SYTL2, TACC1, TACC2, TAFA2, TAGLN2, TAL1, TATDN2, TBC1D20, TBC1D2B, TBC1D30, TBC1D8, TBC1D9B, TBKBP1, TBX15, TBX2, TBXT, TCF12, TCF25, TCFL5, TDRP, TEKT3, TENT5A, TENT5C, TESC, TET2, TEX261, TGFA, TGFBR1, TGFBR2, TGIF1, TGIF2, THBS1, THEMIS2, THSD7B, TIAM1, TIPARP, TIPE3, TJP1, TK2, TLE4, TLNRD1, TMCO6, TMEM109, TMEM130, TMEM150C, TMEM168, TMEM177, TMEM178A, TMEM179, TMEM198, TMEM243, TMEM33, TMEM38A, TMEM51, TMEM53, TMEM62, TMEM63A, TMOD1, TMSB10, TMTC4, TNFRSF10D, TNFRSF12A, TNFRSF19, TNIK, TOP6BL, TOX2, TPD52L1, TPM1, TPST2, TRABD2A, TRAF1, TRAF3IP2, TRAM2, TRIL, TRIM14, TRIM25, TRIM33, TRIM36, TRIM45, TRIM67, TRIM7, TRIM72, TRMT9B, TRPA1, TRPC3, TRPC4, TRPM4, TRPM6, TSHZ2, TSNARE1, TSPAN15, TSSK1B, TSTD1, TTBK2, TTC19, TTC27, TTC28, TTC39B, TTC7B, TTC9B, TTI2, TUB, TUBA4B, TUBB6, TUFT1, TXN, TXNDC11, TYMS, UACA, UAP1L1, UBE2E2, UBE2E3, UBXN2A, UCP1, UGP2, UHRF2, ULBP1, ULBP3, ULK2, UNC5A, UNC5C, UNCX, UPP1, USP22, USP31, USP4, USP43, USP46, USP6, VCL, VIPR1, VPS36, VSIG10L, VSIR, VSX1, VWA2, VWA3B, VWA5B2, WDR87, WEE1, WHRN, WLS, WNT16, WNT5A, WTAP, WWC2, XYLT2, YAP1, YEATS4, ZBTB16, ZBTB21, ZBTB24, ZC2HC1C, ZC3H4, ZC3H7A, ZC3HAV1, ZDHHC12, ZDHHC13, ZDHHC14, ZDHHC23, ZEB1, ZFAND4, ZFAND6, ZFP1, ZFP36, ZFP36L1, ZFP64, ZFPM1, ZHX1, ZIC5, ZKSCAN7, ZMYM5, ZMYND12, ZNF114, ZNF213, ZNF214, ZNF3, ZNF341, ZNF410, ZNF462, ZNF487, ZNF503, ZNF521, ZNF592, ZNF600, ZNF710, ZNF724, ZNF775, ZNF804B, ZNF808, ZNF91, ZSCAN12

Column: 13072_2023_490_MOESM3_ESM.xlsx-fhUMRs-Symbol
Caption: Additional file 3. Table S2: The genomic context of phUMRs and fhUMRs
Genes (507): AATF, ABCG5, ACADS, ACKR3, ACTA1, ACTR3C, ADAM32, ADAM33, ADPRH, AGMAT, AHSG, AIFM3, ALDH7A1, ALOX5, ALS2CL, ANK1, ANKDD1B, ANKRD34A, ANKRD53, ANXA2, AOX1, APBB2, AQP5, ARHGAP24, ARL9, ATG101, ATG9B, ATP1A3, ATP2C2, B3GNT5, B3GNT9, BAK1, BARHL1, BCAT1, BCKDHA, BCL11B, BCL2L10, BEST4, BICD1, BIRC3, BMI1, BNIP3, BRINP2, BTBD19, BTC, C16orf89, C19orf47, C1orf141, C3orf62, C8orf74, CA5A, CABCOCO1, CACNG8, CALHM6, CAMK2B, CAPG, CAPN2, CATIP, CATSPERE, CATSPERZ, CBLN1, CBLN3, CBR1, CBX8, CCDC175, CCDC180, CCNP, CD14, CD302, CD5, CDH3, CDKL2, CDX2, CEP44, CEP85, CERKL, CFAP100, CFAP157, CFAP251, CFLAR, CFTR, CGAS, CHAD, CHAT, CHCT1, CHD4, CHIT1, CHMP4C, CHRNA1, CHRNB1, CHST6, CHST8, CIDEB, CLDN5, CLN6, CNMD, CNPY1, CNTN2, COL12A1, COL21A1, COL5A2, COL7A1, COL8A1, COLGALT1, CORO6, CPPED1, CRADD, CRIP1, CRYGC, CSRP1, CTNND2, CYB5R2, CYP26C1, CYP27A1, DAGLB, DCHS2, DDN, DDX39A, DEDD2, DERL3, DES, DHX58, DLEC1, DNAH12, DNAH8, DNAJA4, DOK1, DOK7, DONSON, DPP6, DPYSL2, DRC1, DRC2, DSCAM, DUOXA2, DUSP28, DYNLT5, DYRK4, DZIP1, EBF1, ECHDC2, EEF1A2, EID3, ELOVL3, EMX2, ENO4, ENPP2, ENPP6, ESAM, ESR2, ESRRG, ETS1, EXOC2, F13A1, FAAP20, FABP5, FAHD2B, FAM110B, FAM110C, FAM86B1, FBXL15, FBXL16, FBXO17, FBXO39, FBXO6, FCHSD1, FEZF2, FHIP1A, FLRT1, FMO1, FOXC1, FOXD4, FRZB, G0S2, GAD1, GALC, GCM2, GDNF, GET1, GIPC2, GLIPR1L1, GNMT, GOLGA6L7, GOLT1A, GP5, GPRIN1, GPRIN2, GPX6, GSTO2, GSX2, GYPC, H1-1, H2AJ, H3C12, H4C4, H4C6, H4C9, HAPLN3, HCRT, HDAC7, HDHD3, HEXD, HEY1, HLA-DRB5, HLCS, HMOX2, HMSD, HNRNPF, HOXD3, HPDL, HPS1, HRC, HSPA2, HTATIP2, IFNL4, IGDCC3, IGSF22, IL17RD, INSRR, IQUB, IRX2, ISG20, ITPKB, JHY, KAZALD1, KBTBD11, KBTBD12, KCNAB3, KCNH7, KCNIP3, KCNJ6, KCNK12, KCNN4, KCTD1, KIAA1614, KIF11, KIF16B, KIF22, KIF5C, KLF14, KLF16, KLF4, KLHDC9, KLHL1, KLHL14, KLHL35, KRTAP19-8, KY, L3MBTL1, LACC1, LAMP3, LEMD2, LGALS3, LHX2, LHX5, LMF1, LMNA, LOXL1, LPCAT2, LRRC24, LRRC34, LRRC56, LRRFIP1, LRRN4, LRRTM1, LTBP4, LY75-CD302, LYPD3, MAL, MAMDC2, MAP3K14, MAP4K1, MAST1, MATCAP1, MCIDAS, MDFI, ME1, MEF2B, MEGF10, MFAP2, MGST2, MKI67, MLH3, MMP11, MMP14, MOB3C, MORF4L1, MST1, MT1A, MT1E, MT1F, MT1M, MTARC2, MX1, MYADM, MYD88, MYF6, MYL12A, MYO18A, MYORG, NAALAD2, NBPF15, NCOA5, NDUFB7, NECTIN1, NETO2, NEU4, NFKBIZ, NINJ2, NINL, NKX2-2, NKX6-3, NMNAT3, NODAL, NOL12, NPM2, NPY4R, NR1I2, NR2E1, NRN1, NRP2, NRXN1, NSMCE3, NSUN5, NSUN7, NTM, NTRK1, NTRK2, NTSR2, OCSTAMP, ONECUT2, OPCML, OTP, P2RX5, PAK1, PAPLN, PAX1, PAX6, PCDH1, PCP4, PDPN, PENK, PHLDB1, PHTF2, PICK1, PITX1, PKD2L2, PKP1, PLSCR2, PNMT, POU3F3, POU6F2, PPIAL4D, PPIF, PPP1R36, PRDX1, PRODH, PRPH, PRRC2B, PTH1R, QNG1, RAB11FIP5, RAB27B, RAB2A, RAB36, RAB38, RAB3D, RAI1, RAPGEFL1, RARRES1, RARRES2, RASGRF2, RASL10B, RASSF10, RBP1, RDM1, RESP18, RFLNA, RFX2, RFX4, RFX8, RGS22, RHBG, RIMS1, RIN1, RINL, RNF135, RNF6, RPL39L, RPS27A, RTKN, RUBCNL, SCG5, SCYL1, SEC31B, SEC61A1, SEMA3E, SEMA6B, SERPINB9, SETX, SHH, SIRPA, SIX2, SIX3, SKOR1, SLC13A5, SLC25A20, SLC2A2, SLC2A4RG, SLC35G2, SLC38A4, SLC6A5, SLC7A11, SLC7A4, SLIT1, SLITRK5, SMIM12, SMPDL3B, SMTN, SNX20, SNX31, SOWAHA, SOX2, SPACA6, SPAG17, SPATA6L, SPEF2, SPMIP1, SSH3, SST, ST3GAL1, ST3GAL4, STARD9, STEAP1B, STMN1, STMND1, STPG1, SULT1A1, SYNGR1, SYPL1, SYTL3, TAFA1, TBR1, TGFBR3L, THBS2, TIPIN, TMC2, TMEM115, TMEM144, TMEM216, TNIP3, TNK1, TNNC2, TNS3, TOM1L1, TOMM20L, TP53INP2, TP53TG5, TPGS1, TPPP3, TRH, TRIM59, TRIM65, TRIP4, TRNP1, TSHZ2, TSLIG1, TSPAN1, TSPO2, TTC12, TUBA8, UBB, UBXN10, UCP2, UMPS, UNC45A, USH2A, VASP, VEPH1, VILL, VMO1, VRK2, VSTM2B, VSX1, VTN, VWDE, WFDC2, WNT3, XKR8, YBEY, YDJC, ZAR1, ZCCHC14, ZDHHC1, ZFHX4, ZIC5, ZMYND10, ZNF136, ZNF148, ZNF184, ZNF296, ZNF32, ZNF423, ZNF704, ZNF771, ZNF808, ZPBP
